Paper: PMC5399429
Source: Rummagene, which extracts columns of genes from supplementary tables. Genes are given as human symbols even where the study used another organism, and not in the table's order.

Column: 13052_2017_Article_356.nxml--Gene
Caption: Extra-renal symptoms may be associated with these gene mutations (Table **9**)  Genes associated with nephrotic syndromeNPHS1NPHS2CD2APPLCe1TRPC6PTPROWT1LMX1BSMARCALIE2F3NXF5PAX2ACTN4MYH9INF2SYNPOAPOLIMYO1EARHGAP24ARHGDIAANLNEMP2CUBNGPC5PODXLTTC21BCLTA4MTTL1tRNAlletRNAAsntRNATyrCOQ2COQ6ZMPSTE24ADCK4CYP11B2LAMB2ITGB4ITGA3LMNACD151
Genes (32): ACTN4, ANLN, ARHGAP24, ARHGDIA, CD151, CD2AP, COQ2, COQ6, COQ8B, CUBN, CYP11B2, E2F3, EMP2, GPC5, INF2, ITGA3, ITGB4, LAMB2, LMNA, LMX1B, MYH9, MYO1E, NPHS1, NPHS2, PAX2, PODXL, PTPRO, SYNPO, TRPC6, TTC21B, WT1, ZMPSTE24
